Paper: PMC9339705
Gene lists read by software from the paper's tables and supplementary files (Rummagene). Names were converted to human gene symbols, whatever the organism studied; row order is not kept.

Column: Table_1.xlsx-sTable_1-Supplementary_Table_1_Differentially_expressed_genes_of_Branch_1
Caption: 57 cells, and endothelial cells (cluster 9, containing 30 cells) ( Figure 2A and **Supplementary Table 6**)  Click here for additional data file
Genes (236): TCIM, HSPA8, PPP2R5C, SRSF5, CPVL, MCEMP1, CYB5A, SOD2, HLA-DPA1, CD37, TYROBP, HLA-DPB1, CD81, S100A10, TUBA4A, TGFBI, EGR1, HLA-DQA1, CXCL8, SOD1, FTL, DDIT4, CTSC, RPS26, GSN, TSC22D3, MAFB, APLP2, ODF2L, PMP22, PYCARD, HLA-DMB, RPS27A, AVPI1, SPINT2, SPP1, FCGR2A, CD74, CACYBP, RPS3, RAB13, HLA-DMA, MS4A4A, HOPX, TKT, ANXA2, STK4, EVL, CYTIP, TIMP1, ACSL1, IDS, CD68, CSTB, PSAP, ARPC3, AP2S1, CD9, S100A13, FKBP2, KRT8, CTSB, CD48, CST3, LGALS1, THBS1, IL32, CD59, FOS, MACROH2A1, FCGRT, CXCL3, RAB31, NPC2, SFTPB, LEPROTL1, S100A9, ENO1, MS4A6A, RETN, RNASE6, BLVRB, CREM, MS4A7, DUSP1, CAPG, SSR4, ITM2B, SC5D, RPS27, GSTP1, KRT19, PPT1, HSPB1, ATP6V1F, DUSP4, PSME2, FNIP2, MT2A, ASAH1, RPL13A, IL1B, NR3C1, CXCL2, CD69, ABL2, RPL21, KRT18, S100A11, GNG5, FCER1G, GPX1, ELOB, EMP3, VCAN, SRSF7, FAM177A1, HLA-DRA, HLA-DQB1, THBD, ITGB2, RPSA, ALOX5AP, GSTO1, CTSS, CTSL, C1orf162, TREM1, SFTPA2, S100A6, ATF3, SERPINA1, JUNB, EMP2, MGST1, EREG, CXCR4, ATOX1, NAMPT, TXN, OLR1, MRC1, PLD3, SLC7A7, ZFP36L2, CSTA, SLC11A1, GRN, PLSCR1, COMT, ACTB, NAPSA, UPP1, IER5, RHOB, HBEGF, CTSH, IL7R, IFI6, BCL2A1, TGM2, ISG20, CYBA, ARPC1B, CXCL16, PLAUR, TSPO, G0S2, COXFA4L3, BIRC3, IFITM3, GLUL, NCF2, PPP1R2, CLEC7A, WFDC2, CCL3, KLF4, IER3, SFTA2, FTH1, LYZ, PDCD4, VIM, MGAT1, TMSB4X, PKM, ELF1, CFD, FBP1, ACP5, TM4SF1, LGALS3, MYL6, SYNGR2, SERF2, ALDH2, LST1, CTSD, C5AR1, TSC22D1, VAMP8, SARAF, CYBB, LY6E, GPX4, APOC1, ATP6V0B, ELF3, CTSZ, FCGR3A, SFTPA1, PMAIP1, AIF1, MYDGF, HLA-DRB1, CD63, FCN1, ANXA5, SLC16A10, IFI30, CEBPD, S100A8, SGK1, ETS2, LAMTOR2, YPEL5, PLEK, IGSF6, HEXB, PHACTR1, TMSB10, MNDA, SAT1, LIMS1, SOX4

Column: Table_1.xlsx-sTable_2-Supplementary_Table_2_Differentially_expressed_genes_of_Branch_3
Caption: 57 cells, and endothelial cells (cluster 9, containing 30 cells) ( Figure 2A and **Supplementary Table 6**)  Click here for additional data file
Genes (115): ATP1B3, AIF1, HLA-DRB1, CYBA, S100A10, COMMD6, ARPC3, C1orf162, TMEM59, MS4A6A, ITM2B, SERPINA1, DAD1, MYDGF, LST1, SSR3, CTSB, TYROBP, MS4A7, GPX1, BTG2, KLF4, ARL4A, CST3, HERPUD1, ATF4, SSR4, MIDN, ANXA1, HLA-DQA1, S100A11, SEC11C, FCGR2A, HM13, TRIB1, LAPTM5, NR4A1, DDIT4, AP3S1, REL, HSP90B1, OLR1, BCL2A1, HLA-DPA1, GSN, TGIF1, SPCS3, S100A9, HLA-DMB, ITGB2, CTSH, CD68, HIF1A, HLA-DRA, APLP2, DNAJB1, SDF2L1, CD37, KDELR1, HSPA1A, TSPO, ARID5B, JUN, HLA-DPB1, ZFAND2A, ERGIC3, TGFBI, LY86, PPP1R15A, SRGN, RAB31, SEC61B, FTH1, SPCS1, ALOX5AP, HSPB1, HSPA1B, SLC11A1, HSPA6, CXCL16, SELENOS, ANKRD28, NUCB2, PHPT1, IRF1, PLPP5, CREM, PRDX4, PPP1CB, RABAC1, XBP1, CAPG, BTG1, SUB1, IFI6, SOD2, IFITM3, UBC, SPCS2, CFLAR, LMAN2, LITAF, FCER1G, ISG20, LRRFIP1, GADD45A, HLA-DQB1, PLAUR, CD83, SDCBP, UPP1, HSP90AA1, HSPD1, FKBP2, GLUL

Column: Table_1.xlsx-sTable_3-Supplementary_Table_3_Differentially_expressed_genes_of_Branch_4
Caption: 57 cells, and endothelial cells (cluster 9, containing 30 cells) ( Figure 2A and **Supplementary Table 6**)  Click here for additional data file
Genes (209): SRGN, ZFP36L2, HLA-DPA1, CD63, TM4SF1, SPTSSA, PRDX5, BCAS2, SFTA2, YPEL5, TIMP1, CAPN2, PON2, CLU, CD59, SARAF, PLIN2, SOX4, S100A4, ITGB2, TACSTD2, EVI2B, IL7R, SLA, CCL3, CTSS, HLA-DMA, DOK2, CD83, GPR183, FCER1G, HOPX, LITAF, CD69, OCIAD2, C5AR1, SFTPB, TXNDC17, PLAC8, HLA-DQB1, ERRFI1, TCIM, RNASET2, CXCL17, EMP2, MS4A6A, RAB13, HLA-DRA, IFI30, OLR1, SPINT2, PTPRC, POLR2L, CORO1A, KRT19, NAPSA, PLEK, CD68, HCST, BTG1, CD48, AQP3, CD151, MRPL14, DUSP6, ZFP36L1, CXCL2, ELF3, AIF1, MYC, GMFG, HMGB2, MUC1, NUCKS1, BNIP3, SLC34A2, LYZ, SAMSN1, MALL, SELENOP, MT1X, KRT8, ATF3, COX6C, LST1, KRT18, S100A14, NME1, PRDX4, RGS10, REL, EREG, LAPTM5, FOS, GPSM3, TRAM1, S100A8, MS4A4A, CD37, MGLL, PDLIM1, ID2, DUSP4, FKBP2, IL1B, SSR4, SELENOW, NDRG1, ASPH, ACP5, CD74, ELOB, CYTIP, S100A13, GSTP1, TPM1, MGST1, SEC11C, TNFAIP3, PLAUR, GPRC5A, LMO7, LY86, HSPA6, SFTPA2, PHACTR1, LSP1, HLA-DQA1, CELF2, CSTA, HLA-DRB1, SLC11A1, EMP1, FCGR3A, CYB5A, CD53, RHOG, CCN1, WIPF1, FYB1, CD44, FCN1, CXCR4, H1-2, ATP1B3, IFITM3, EGR1, ZNF331, SLC16A10, S100A10, RGS1, EVI2A, RILPL2, NR4A2, CLDN7, WFDC2, LEPROTL1, ANAPC11, ALOX5AP, FAM3C, UQCRQ, SERPINH1, PDIA6, HLA-DMB, PDIA4, TYROBP, C1orf162, EPAS1, BCL2A1, RHOC, MRPL18, TSPAN13, CHORDC1, MNDA, TNFRSF12A, APP, PPP1R2, MIF, CAPG, DNAJB6, CD52, TSC22D1, ID1, CREM, STK4, TSC22D3, NCOA7, FTH1, DSTN, PHLDA2, TXN, EVL, MYO6, GEM, FCGR2A, ELF1, ICAM1, S100A6, HSPA5, HLA-DPB1, SLPI, P4HB, SFTPA1, MS4A7, CST7, LCP1, EPS8, AGPAT2, MRC1

Column: Table_1.xlsx-sTable_4-Supplementary_Table_4_Differentially_expressed_genes_of_Branch_5
Caption: 57 cells, and endothelial cells (cluster 9, containing 30 cells) ( Figure 2A and **Supplementary Table 6**)  Click here for additional data file
Genes (209): CFD, NAMPT, MS4A4A, AVPI1, CD68, PPP2R5C, UPP1, IL32, KRT18, STAT3, RGS10, NPC2, CYBA, KYNU, RAB20, IGSF6, SLC16A10, ARPC5, LAIR1, MACROH2A1, BCL2A1, CACYBP, ALOX5, GSTO1, S100A11, MGAT1, C12orf57, CCL3, S100A8, MCEMP1, HLA-DRA, RPS26, CD74, GLUL, PILRA, LAPTM5, LYZ, LY86, SRSF7, CD63, FBP1, ARPC1B, CTSZ, LILRB4, LGALS3, C5AR1, ATP6V1F, HMOX1, C1orf162, CD69, RNASE6, CTSS, TM4SF1, RPS27A, RAB31, CTSB, SPP1, FTH1, SAT1, ETS2, CTSL, SLC7A7, ITM2B, AIF1, HEXB, ACSL1, SGK1, ARHGAP18, HLA-DRB1, SLC16A3, COXFA4L3, OCIAD2, BIRC3, RNF13, SFTA2, WFDC2, PMP22, GRN, ATP6V0B, MRC1, KRT8, PPT1, MS4A7, FTL, TMSB10, HAVCR2, TSC22D3, FAM177A1, SOD2, TCIM, TSPO, CD14, ISG20, SOD1, IER3, IFI6, BASP1, PLAUR, VIM, FCGR3A, OLR1, LIMS1, ATP1B3, IFI30, HLA-DPB1, CXCL2, DAB2, AP2S1, ANXA5, CTSH, THBD, CPVL, CD86, VAMP8, NR4A3, CXCL8, LGALS1, VCAN, CYBB, EMP3, THBS1, PLSCR1, CXCL3, PLEK, GPR183, SERPINA1, CXCL16, ATP6V1B2, STXBP2, FCGRT, CTSC, GSN, PLBD1, ACP5, NCF2, HLA-DMA, TUBA4A, ARPC3, PFN1, CCL20, DDIT4, MNDA, CLEC5A, G0S2, FABP5, CXCR4, CAPG, CSTA, CTSD, CD83, RETN, BTG2, HLA-DPA1, HOPX, EREG, RPS3, PSAP, GPX1, FCGR2A, HLA-DMB, PPP1R2, FCN1, RNF130, NINJ1, PYCARD, MFSD1, FGR, PHACTR1, TGFBI, KLF4, S100A9, ASAH1, MAFB, PLAC8, LST1, IL1B, SH3BGRL3, ITGB2, ARID5B, IER5, SLC11A1, FNIP2, ALOX5AP, BLOC1S1, MS4A6A, HBEGF, TYROBP, HLA-DQB1, ANXA2, ITGAX, ALDH2, CST3, FCER1G, KCTD12, COTL1, IRF1, RPL3, CSTB, PTPRE, S100A4, ODF2L, CSF1R, HLA-DQA1, IL7R, APOC1, TREM1, CLEC7A, SC5D, ACTB

Column: Table_1.xlsx-sTable8-Table_S8_The_expressions_HR_and_95_CI_and_coefficient_of_9_DRGs
Caption: 57 cells, and endothelial cells (cluster 9, containing 30 cells) ( Figure 2A and **Supplementary Table 6**)  Click here for additional data file
Genes (9): VCAN, SFTPB, HLA-DQA1, MS4A7, TIMP1, HLA-DPA1, WFDC2, FABP5, KRT8
